Gene lists read by software from the paper's tables and supplementary files (Rummagene). Names were converted to human gene symbols, whatever the organism studied; row order is not kept.

Genes (5): GAPDH, COL2A1, SOX9, ACAN, COL1A1
Column: 1754-1611-8-10.nxml--Symbols
Caption: To determine potential chondrogenesis, BMSCs were cultured in 6 mg/mL fibrinogen gels with/without **1**  Gene sequences for mRNA expression during chondrogenesisGAPDHACANCOL1A1COL2A1SOX9

Paper: PMC4109069
